Paper: PMC8572491
Source: Rummagene, which extracts columns of genes from supplementary tables. Genes are given as human symbols even where the study used another organism, and not in the table's order.

Column: 13024_2021_495_MOESM4_ESM.xlsx-MtComplexAnnotation-Gene_symbol
Caption: our TMT data and were known subunits or assembly factors of the respective complex. **Supplementary Excel File 3**  Additional file 4. Supplementary Excel File 3 lists the proteins that were used to derive the protein scores for the respiratory chain complexes
Genes (131): ATP5F1A, ATP5F1B, ATP5F1C, ATP5F1D, ATP5F1E, ATP5ME, ATP5MG, ATP5PB, ATP5PD, ATP5PF, ATP5PO, ATP6AP1, ATP6AP2, ATPAF1, ATPAF2, BCS1L, CHCHD7, CMC1, CMC2, COA1, COA3, COA4, COA5, COA6, COA7, COX11, COX14, COX15, COX17, COX18, COX19, COX20, COX4I1, COX5A, COX5B, COX6A1, COX6B1, COX6C, COX7A1, COX7A2, COX7A2L, COX7B, COX7C, COXFA4, CYC1, CYCS, DMAC2L, LYRM7, MT-ATP6, MT-ATP8, MT-CO1, MT-CO2, MT-CO3, MT-ND1, MT-ND2, MT-ND3, MT-ND4, MT-ND5, MT-ND6, NDUFA10, NDUFA11, NDUFA12, NDUFA13, NDUFA2, NDUFA3, NDUFA5, NDUFA6, NDUFA7, NDUFA8, NDUFA9, NDUFAB1, NDUFAF1, NDUFAF2, NDUFAF3, NDUFAF4, NDUFAF5, NDUFAF6, NDUFAF7, NDUFB1, NDUFB10, NDUFB11, NDUFB2, NDUFB3, NDUFB4, NDUFB5, NDUFB6, NDUFB7, NDUFB8, NDUFB9, NDUFC1, NDUFC2, NDUFS1, NDUFS2, NDUFS3, NDUFS4, NDUFS5, NDUFS6, NDUFS7, NDUFS8, NDUFV1, NDUFV2, NDUFV3, NUBPL, OXA1L, PET100, SCO1, SCO2, SDHA, SDHAF2, SDHAF4, SDHB, SDHC, SDHD, SLC25A3, SMIM20, SURF1, TACO1, TIMMDC1, TMEM177, TMEM70, TTC19, UQCC1, UQCC2, UQCR10, UQCR11, UQCRB, UQCRC1, UQCRC2, UQCRFS1, UQCRH, UQCRQ
